Paper: PMC10999094
Source: Rummagene, which extracts columns of genes from supplementary tables. Genes are given as human symbols even where the study used another organism, and not in the table's order.

Column: 12974_2024_3083_MOESM2_ESM.xlsx-S1-Unnamed_10
Genes (5): CA3, CA1, CA2, CA4, QPCT

Column: 12974_2024_3083_MOESM2_ESM.xlsx-S4-Table_S4_Cis-target_genes_of_DELncs_in_five_hippocampal_entorhinal_system_subfields
Genes (138): SMTN, WDR24, SERINC3, POLDIP3, DNAJC5, AGPAT1, THAP9, PXMP4, MRPS2, MLST8, RCC1, LENG9, POU4F1, POM121C, CASKIN1, A2M, GRID1, AMMECR1L, LASP1, NOTCH4, CLN8, RPL36AL, LRR1, PIERCE1, PHACTR4, WDR90, RHOT2, PZP, PRH2, DDOST, MAGI2, ZNF471, ZNF311, KCNB1, GRAPL, FAM181A, RAB26, FBXL16, BTD, STUB1, SPDYE15, LTBP3, PRR15, RGPD1, CWC25, PRH1, POLR2D, E2F1, UBR4, ILRUN, JMJD8, CCDC78, NADSYN1, NAA11, AGER, ZNF583, RRP7A, TRIM73, BAALC, PINK1, HAGHL, ANKRD42, PBX2, PRRT1, DHCR7, PPP1R26, PCF11, EFNA5, METRN, DTWD2, ANTKMT, CCDC90B, CDC42EP5, CDA, SPMAP1, STX16, EPN2, GRID2, MGAT2, ASB2, SEC31A, INPP5J, NKAIN3, ABHD16B, RPS29, GARIN1A, ACTL10, KIF17, ZFP28, RNF5, TAS2R13, LENG8, SLC12A2, WDR33, UBE3A, LIN54, TAS2R14, RHBDL1, TJP1, LCN1, C20orf144, ANKRD28, MCRIP2, GPSM3, PRR4, ZBTB46, PPT2, ACTRT2, ASIC2, PRDM16, DNAAF2, EGFL8, SLC35G5, RPL23, TTYH1, HNF4A, CBFA2T2, CA1, GVQW3, SELENOM, TTPAL, TPD52L2, ZNF667, ZNFX1, THAP12, PPP1R12B, OBI1, CIAO3, SERHL2, AKAP6, NUTM2B, TRNAU1AP, NECAB3, SCYL1, PKD1, DDX27, MTMR9, TRAF7

Column: 12974_2024_3083_MOESM2_ESM.xlsx-S4-Unnamed_2
Genes (322): TRIM73, NHSL1, IFT88, SCARF1, SLC27A4, DAPK1, KLRC4, MLST8, MFN1, SRSF9, ZNF664, PCBD2, RECQL4, SLX9, KLHDC4, GRID1, SWI5, MMEL1, RHD, CCDC144A, RNF40, SLC35F1, DEF8, MMP24OS, RBBP8NL, DDX27, PPP1R16A, CNN1, RELCH, CCDC92, FGF14, CCSER1, EYA4, TAOK1, GRK4, JAK2, KLRC3, ULBP2, ZSWIM5, CFAP52, CDR2, ANKRD36, ARHGEF39, SHC1, AGO2, RSRP1, LENG8, ATAD5, MRPL14, TNFRSF14, MXD1, ZBTB37, DDOST, MTHFD1L, CENPL, CRLF3, ZNFX1, SPMAP1, PTK2, NPIPB5, PLAGL1, SERHL2, SLC25A19, DRC4, POM121C, INSL6, MEF2C, COQ4, CFAP119, MRPS7, KIF17, FOXH1, TSPAN9, STEAP1, RPL24, BTD, DDRGK1, UMPS, LRR1, DYNLL1, RRP7A, CCNP, XRN1, SEMA5A, TOE1, EPN2, RAET1G, CRYL1, DRC8, SNX5, TLK2, SLC75A1, EDEM2, SYNE3, PPP3CA, RGPD1, DNAAF9, KALRN, RANGRF, ZNF629, CCDC107, TRUB2, HPDL, TUBB3, GVQW3, NKAIN3, ACP5, CABLES2, SYF2, CDHR3, LRP11, CEMP1, CDC42EP5, ANKRD42, ITPA, MGAT2, RNF10, MFSD1, GRAPL, TLN1, TPM2, PITPNA, DBNDD1, LASP1, GLRX5, RILP, ELOF1, TESK2, CDA, PRR15, PROCR, IST1, ZGLP1, TCF21, EFNA5, AVIL, ADD1, PMVK, TMEM278, GRB2, MRPL20, SLC33A2, ARHGAP39, CCDC90B, RPS21, TPD52L2, CLCA4, CA2, ENPP2, ATAD3C, EMX2, CPLX1, CA9, DAB1, MRTFB, SLC25A35, CHD2, NACC2, HES5, MCEE, GGA3, URM1, PINK1, CASKIN1, FDX2, SPECC1, CWC25, PPP1R12B, STRBP, CEP97, COX6A1, LGALS9C, SPDYE15, PRXL2B, CREBRF, NUP85, KLRK1, CYP27B1, DNAJC5, TYK2, QTGAL, ZBTB11, ZFTRAF1, DNAH10, ANKRD28, OVOL2, ZCCHC13, STX8, ZNF311, PYGO2, ATP6V0E1, COQ5, MARCHF9, NAA11, ATXN1L, VPREB1, DNAAF2, LRRC24, CACNB4, C5orf24, GABPB1, LAMA5, ZBTB46, SEPTIN9, ITGB5, MAGI2, PCGF3, LRRC14, ICAM5, TXNDC15, SLC43A2, NDST3, AKT2, GPT, FLAD1, GATC, GMPR, ABHD16B, TRAF7, LENG9, SERPINC1, PAQR3, GNB4, TTYH1, PBXIP1, PRPF8, ICAM4, TADA2B, MIF4GD, METTL1, ATP6V0C, KLRC2, PKD1L3, AMDHD2, C8orf82, SLC4A11, THAP12, TRNAU1AP, NOP14, KCNB1, PHF21B, SH3GLB1, ATR, CTC1, TESK1, CDK4, TMEM250, CTSV, ARHGEF15, RFLNA, CCNL2, RABGAP1, KLRD1, MSI2, MAP4K3, FOXP1, ASPRV1, PANK4, C19orf47, POLDIP3, DARS2, ATXN1, PHACTR4, PCF11, TSFM, TMEM265, PHKG2, LENEP, AURKAIP1, MUTYH, ICAM3, SERTAD4, CTDSP2, ANKRD65, ZNF821, STEAP2, ZBTB7B, MXRA8, RAVER1, WDPCP, ICAM1, TJP1, PDP1, RTL1, EYA2, EDDM13, SOX2, NAGK, CKS1B, B4GALT6, SRCAP, RAET1E, KLRC1, METRNL, CD72, PATZ1, TRIAP1, RPS29, PFAS, DTWD2, ZNF627, RAB26, SIT1, RARRES1, VWA1, ITGB2, PLCH2, KIFC2, PRSS12, ZSCAN5A, PPIAL4A, GRPEL1, MGME1, PKD1, RPL36AL, EEF1AKMT3, RPL23, RCC1, JPH3, UBE3A, PDPK1, KLRC4-KLRK1

Column: 12974_2024_3083_MOESM2_ESM.xlsx-S4-Unnamed_4
Genes (93): EMX2, CASKIN1, RPL36AL, PCSK7, ANKRD28, RPS29, FXYD7, CABLES2, GPATCH8, DAB1, ARHGAP11A, SIDT2, FXYD5, URB1, KLF2, CTRL, VAC14, NUTF2, BTD, CEND1, RBBP8NL, MT1HL1, RPLP2, CRYL1, EEF1AKMT1, EDC4, NFATC3, DTWD2, PPP1R12B, CENPT, MLST8, GATD1, LAMA5, GOLGA8N, POLDIP3, TTYH1, PIDD1, DNAAF2, CLEC16A, EVA1C, LENG8, ANKRD36C, ENPP2, GARIN1A, CIITA, LENG9, PLA2G15, ZNF311, DEXI, SLC7A6, MTSS2, MEF2C, NRN1L, EFNA5, SERHL2, PRR15, SLC25A22, TRAF7, PKD1, MAP7, FXYD3, FXYD1, PNPLA2, IL34, NKAIN3, BCLAF1, PAFAH1B2, THAP11, RGPD1, CA3, PSMB10, TJP1, PSKH1, CRACR2B, CRLF3, CFAP298-TCP10L, RPS21, ANXA3, EPS15L1, MGAT2, RAB26, TALDO1, LGI4, CDC42EP5, RRP7A, TAGLN, FOSL2, RNF214, TSPAN9, IL17D, ESRP2, IFT88, LRR1

Column: 12974_2024_3083_MOESM2_ESM.xlsx-S4-Unnamed_6
Genes (341): TMEM198, ENTREP3, TMEM205, LENEP, SYNE3, TSR1, ATOX1, ZNF124, WDR90, MBOAT4, UBQLN3, HAGHL, RPL36AL, CTRL, CRKL, CFAP410, KRTCAP2, DRC4, RPGRIP1L, MFSD1, VPS4B, CWC25, RBBP8NL, AIRE, KLF2, TMEM278, CCNL2, GPR87, ZNF669, PSMB10, TSPAN16, CDA, BAIAP2, AMZ2, PRICKLE1, WDR24, SPMAP1, TBC1D22A, MGAT2, PFKL, ARHGEF39, MAGI2, DDOST, ADAMTSL4, CNPY3, CYP27B1, DNAAF1, ADAM8, NLGN1, ERCC6L2, FBXL16, AGO2, TTYH1, PYGM, LAMA5, TGFBRAP1, GBA1, ATP2B3, PTCRA, CDC42BPG, SAP25, CKS1B, SPPL2C, FBXL18, GLRX5, OVOL2, PRR15, TNRC18, CD72, RRP7A, RPS29, ATP6V0C, OR51B5, PTK2, METTL16, FLI1, RPL23, LRCH4, TOP1MT, SERHL2, BCL2, POLDIP3, VPS26C, CRHR1, MOSPD3, VAC14, CALY, CPLX1, TRIM39-RPP21, LY6L, TTC3, RARRES1, PINK1, ABHD16B, LEPROTL1, AGAP2, MBTPS1, TAF13, SRR, HBE1, FXYD5, ZNF511-PRAP1, MARCHF9, SIDT2, OR52D1, METTL1, TBC1D5, CA4, ANXA2R, ENPP2, TPD52L2, DUSP9, PROP1, ATP2C2, TSLIG2, LRR1, DNAAF2, EPOR, GOLGA8N, PLPPR2, ARHGEF26, TESK1, THAP7, ANTKMT, TSNARE1, AIFM3, SH2B1, MAPT, CCDC78, PDPK1, EIF5, PHACTR4, CIAO3, ZBTB46, ATP6V0E1, ATXN1L, NKAIN3, CEMP1, GSG1L, ZNF821, ZFYVE9, HBG2, BTD, TUBGCP2, PYGO2, ZFP41, DBNDD1, TSPAN31, NNT, MRPL20, TUBB3, TRNAU1AP, FLAD1, ENSA, ATAD3C, NPIPB9, MT1HL1, KCNB1, STUB1, SWSAP1, LINC02210-CRHR1, UBQLNL, RALGAPB, SETBP1, ORC1, SGSM2, ARHGAP11A, DRC8, MTSS2, SHC1, TJP1, NADSYN1, PBXIP1, DDX27, NRN1L, ZNF511, CCDC159, TAGLN, ODAD3, GNMT, SNX5, ANKRD65, HDAC2, LZTR1, EMX2, CC2D1B, TRIM46, PPHLN1, LASP1, ATXN3, PRKACB, ATXN2L, OBSL1, EPN2, TTC5, THAP11, SATB1, CDK4, JMJD8, ANKRD28, MNT, PATZ1, SARAF, XPO6, OS9, OR52H1, CCAR1, MUC1, ADGRB1, EDC4, CABLES2, MEAK7, TRIP11, MCL1, TEP1, RNF214, TRIM39, PEX39, CFAP276, PMVK, ZNFX1, OR4F21, IST1, RPS21, CHPF, THBS3, G3BP1, MKLN1, GSC, TUFM, ZBTB35, PAIP1, P2RY14, RGPD1, RASGRP2, INHA, GMPPA, TLN1, PLEKHA7, RHBDL1, TSPAN9, PCOLCE, MEN1, FHL2, ZNF596, DTWD2, KCTD1, PKD1L3, LY6E, LENG9, MAP4K2, AGFG2, PBX1, NTN3, FBXO24, NRXN3, MED12L, HSDL1, ZBTB7B, EPS15L1, DHCR7, RCC1, CREBRF, DNAJC5, SF1, ZNF311, PEX6, SLC35F1, MEF2C, FXYD3, GRID1, RHD, ELAPOR1, FXYD1, TPM2, ZNF696, DEF8, CHST9, TRPM2, GLI4, CHMP6, ZNF486, LENG8, EEF1AKMT3, PARP2, PAFAH1B2, NUTF2, RGL3, TET1, MTX1, PCGF3, CCNB1IP1, SIT1, STK11IP, CERK, TMEM167B, LGI4, FAM86B2, ASIC4, PPIAL4G, PCSK7, ZNF670, PRPF38A, AURKAIP1, RHOT2, IL34, ZNF704, MXRA8, RAB3D, CCDC107, SYF2, TAB2, VWA1, AMDHD2, TFR2, ECM1, RSRP1, PPP3CA, AOPEP, TBC1D24, CENPT, CCNQ, PSKH1, FAM20C, MSI2, MGME1, PPP1R12B, SPDYE17, FER, PPP2R5D, PSMD7, GRAPL, METRN, GARIN1A, FXYD7, CDC42EP5, CA9, P2RX6, KDSR, KIF17, TUT4

Column: 12974_2024_3083_MOESM2_ESM.xlsx-S4-Unnamed_8
Genes (389): ARHGEF39, GRIA4, ZXDC, GOSR2, EDC4, LAMA5, TAPBPL, DYNLL1, RPL36AL, NUDT22, TRPC6, ARC, DAGLA, PNMA8B, CTXN1, MGRN1, FAM149A, AIRE, LENG9, ELL3, ADAM8, CTRL, CRYL1, GPR137, ZNF646, SIDT2, ZNF155, ZNF649, C20orf144, MAP3K4, RNF10, SERINC3, CALY, PRSS36, BCKDK, TUBGCP2, CD27, NOD1, ZNF616, PSCA, AGPAT1, ARF1, MTX1, FBF1, EFCAB7, THAP11, ARMC9, MRPL38, GARIN1A, GRAPL, ZNF584, ZNF497, AMZ2, ACOX1, TRIP11, UBE2Q2, VEGFB, SHANK3, PDPK1, EVI5L, PSKH1, GGCT, LRRC28, UROC1, HNF4A, TBC1D24, VAC14, TP73, AFMID, LRRC8E, TPD52L2, THBS3, ACBD4, DHCR7, TARDBP, VWA1, TRAF7, ACAD9, TRPM2, TRNAU1AP, SEPTIN12, C12orf56, PCOLCE, TTYH1, TEDC2, BIRC5, COX6A1, ANKS3, ZNF311, EPN2, JRK, TUFM, CD72, HOPX, PFKL, RPL23, KRTCAP2, NOTCH4, ATAD3C, ACTRT2, TJP1, SMIM22, TMEM167B, ZNF222, PXMP4, ACVR1, LENG8, PPP1R12B, CCNL2, RAB26, ATXN2L, ZNF432, SETBP1, KLF2, ARAP2, TNS2, OVOL2, RPS29, STIP1, SLC25A30, WNT3A, CYP4V2, NNT, CCSER1, SRM, ZNF492, UPP2, FMNL1, CDH8, RSRP1, PATZ1, FERMT3, ZNF385A, RBBP8NL, PPP1R14B, MOSPD3, MEAK7, PCSK7, TPT1, ROGDI, TMEM50A, ZNF500, NDE1, COPZ1, ZNF350, TAF13, MRPL51, SERHL2, BAD, PGM1, TRIM46, NRN1L, TSLIG3C, PHACTR4, CBFA2T2, PBX2, CENPT, NRXN3, MEF2C, MAPK1, MGAT1, IL7, PRSS8, ANKRD18A, BTD, GGN, SH3GLB2, NUDT16L1, CFAP276, ATAD5, MUC1, COQ5, SH2B1, SOAT2, AMDHD2, LRR1, NUTF2, CASKIN1, ZSCAN22, PLEKHA8, RAB7A, EGFL8, KICS2, DTWD2, MASP2, TIMM44, SAP25, MGME1, TGFBR3L, CCNF, RNF5, SIT1, SPRYD3, ABHD16B, MRPL55, TLN1, TRIM65, TPM2, MTSS2, ELAPOR1, ZNF511, GRID2, TAOK1, ATP6V0C, ERVK3-1, RARRES1, DLG2, EPS15L1, RPL24, ARRDC4, ZNF836, CRLF3, IST1, TRIAP1, ATXN3, CWC25, A1BG, ZNF614, PRSS53, CFAP92, AGFG2, PLCD3, IL34, GATC, LRRC47, PTPN9, FBXO22, UNC5D, PKD1, CCDC27, ATP8B1, ANKRD36, ZBTB11, GABRA1, CEP170, SMIM1, CATSPERG, POM121C, ACR, SPDYE17, MTOR, TFR2, MLST8, ZNF841, DNAJC4, ZBTB46, QPCT, NTN3, PAFAH1B2, E2F1, TNRC6C, ZNF837, CEMP1, MIGA2, AGER, MTURN, TTPAL, LRRC4C, EIF5, DRC8, TMEM278, AURKAIP1, ZNF668, GABRG2, HEXIM1, CEP97, CA9, PRRT1, ANKRD28, NCAPD2, GBA1, NUTM2B, ZNF615, HYPK, EIF4B, PPT2, SYF2, RRP7A, NECAB3, MYH11, RASGRP4, SNAPC2, ZNF221, LTBR, SPRED3, NUP188, MORN1, POLG, RPS5, NPIPB5, MRPL20, SPIDR, PNMA8A, ZNF8, TRIM73, RNF225, SNX5, WBP2, SPDYE15, ZNF704, CFAP410, ENPP2, DNAAF8, DNAJC5, MAP2K7, HEXIM2, ANKRD65, ZCCHC13, RHD, POLDIP3, DNAAF2, CKMT1A, MFSD1, RABL2B, CFAP100, LRCH4, PPARA, GPR84, ZNF230, FKBP2, AOPEP, ACTL10, RPRML, VKORC1, UBE3A, PEX10, RPS21, PLCB3, FBXO24, NADSYN1, IGFBP6, PPP2R1A, RNF214, RCC1, TAGLN, CCDC107, SPMAP1, EXOSC10, RYR1, MAGI2, ZNF45, MGAT2, ZNF511-PRAP1, SERINC4, LASP1, FANCI, ENTREP3, TESK1, NRG4, MXRA8, ZNF613, SYT7, RER1, VAMP1, ATXN1L, ZNF821, CDC42EP5, RTL1, KAT8, TRPT1, CHD2, IFT88, ITGA5, PRDM16, XPOT, SRSF9, SERF2, NPIPB9, TRIM47, GRID1, GPSM3, TMEM235, ITGB3BP, PAIP1, RGPD1, PSMD8, ATP2C2, CACNB4, PKD1L3, ZFP62, NKAIN3, PSMB10, CDR2, KLKB1, C1orf35, CABLES2, PDIA3, PRR36, NARS1
